Paper: PMC2743116
Source: Rummagene, which extracts columns of genes from supplementary tables. Genes are given as human symbols even where the study used another organism, and not in the table's order.

Column: v1.xml-Table_1-Ras_Pathway_Gene
Genes (12): BRAF, HRAS, KRAS, MAP2K1, MAP2K2, NF1, NRAS, PTPN11, RAF1, RASA1, SOS1, SPRED1

Column: v1.xml-Table_1-Protein
Genes (10): BRAF, HRAS, KRAS, MAP2K1, MAP2K2, NRAS, PTPN11, RAF1, SOS1, SPRED1
